Paper: PMC11854159
Source: Rummagene, which extracts columns of genes from supplementary tables. Genes are given as human symbols even where the study used another organism, and not in the table's order.

Column: cells-14-00306.nxml-Table_3-Unnamed_3
Genes (33): TRIM62 FBXL18 ARID3A KIAA0319 TCP11L1 MAP6 PWWP2B CCL17 HECW2 FRMD3 TNF PHLDA2 BRINP2 ARRDC4 CRTC1 RPP30 IGF2BP1 NXPH1 DNMT3A RXRA LIFR ADGRD2 NR2F2 CAV1 SQSTM1 KRT7 PTPRK SPDYA CCR2 CYP4V2 TMEM132C KCNIP2 DEPDC7
